Paper: PMC2760574
Source: Rummagene, which extracts columns of genes from supplementary tables. Genes are given as human symbols even where the study used another organism, and not in the table's order.

Column: 1755-8794-2-62.nxml--GeneSymbol
Caption: of any of the other transcripts examined p-values for the in schizophrenia (see Table **8**)  The QPCR results showed a significant decrease in brain gene expression of GLS in subjects with schizophrenia compared to controlsPDE4DGLSDSC2DSC3ADCY1
Genes (13): PPFIBP1 GLS PDE4D ZC3HAV1 ADCY1 TNIK DSC2 MCCC2 CR1 HEBP2 IRF5 ERO1A DSC3

Column: 1755-8794-2-62.nxml--Genes
Genes (5): DSC2 ADCY1 PDE4D GLS DSC3
